Gene lists read by software from the paper's tables and supplementary files (Rummagene). Names were converted to human gene symbols, whatever the organism studied; row order is not kept.

Genes (6): CNOT11, CKLF, POLR3F, CD82, POLR3E, MIEN1
Column: SC-016-D5SC01812A-s001.pdf-8-C31

Genes (8): C7, C9, C3, C5, C4A, C12orf57, CDK5RAP1, C6
Column: SC-016-D5SC01812A-s001.pdf-19-C41

Paper: PMC11980799
